Paper: PMC7816311
Gene lists read by software from the paper's tables and supplementary files (Rummagene). Names were converted to human gene symbols, whatever the organism studied; row order is not kept.

Column: 12885_2021_Article_7806.nxml--Gene_Symbol
Caption: BCOR expressing cells. The genes with significant changes in expression are listed in Table **1**  Top 10 up-regulated and down-regulated genes by BCOR K607E mutantsiRNA/WTISPDESRGHOXB6LOC101929560CNKSR3ATP13A4MAKSLC7A8PTAFRLOC101927250DNMBP-AS1DNAJB8-AS1GRIN1SORBS2NTMARRDC3-AS1ARHGAP28MAGEA11LOC93432lnc-OBFC2A-3
Genes (12): SORBS2, PTAFR, HOXB6, NTM, ATP13A4, MAGEA11, CRPPA, SLC7A8, ARHGAP28, MAK, CNKSR3, GRIN1
